Paper: PMC7336430
Source: Rummagene, which extracts columns of genes from supplementary tables. Genes are given as human symbols even where the study used another organism, and not in the table's order.

Column: 12920_2020_Article_747.nxml--Gene
Caption: novel SDGs (PPARA and PLCG2), we performed logistic regression-based epistasis analyses using PLINK [15, 1**6**]  Epistatic interactions from pairwise logistic regression-based epistasis testing between variants in or within 50 kb of the 2 novel SDGs (PPARA and PLCG2) and the 52 AMD-associated index variants from the 2016 IAMDGC GWASLocus NameCFHMIR6130/RORBC9RAD51BC2/C3/CFBAPOE
Genes (8): MICA, C3, RAD51B, LIPC, PPARA, NOTCH4, C2, PLCG2
